Gene lists read by software from the paper's tables and supplementary files (Rummagene). Names were converted to human gene symbols, whatever the organism studied; row order is not kept.

Genes (869): OSBPL9, RFXAP, MFAP2, FGF7, ACTA2, IER3, ACTC1, OAZ2, TNRC18, RAI14, CDKN1A, TNIK, PPP1R1A, NCOA1, MME, ATXN7, PROS1, NRIP1, SYNE2, CNTRL, JUNB, RGMB, PDIA5, RASGEF1B, CPNE2, ANGPTL2, CALML4, COL13A1, LRP1B, PSMD11, CRLF3, PDLIM3, SLC25A15, FAM162B, MYO1B, SCG5, CPED1, BAZ1A, REL, BACH1, LY96, SLC16A11, MFAP5, IQGAP2, MTSS1, PHGDH, CPXM1, CLIP1, MACROH2A2, SFRP2, IRX2, GFRA2, KHDRBS3, SLC6A18, MYO18A, PEAK1, FRY, CCNB2, CAP2, PCBD1, PTPN1, PTGES, ARHGAP29, NFKBIB, SH3GL3, ARPC1B, DUSP6, SCG3, RSPH9, ARHGAP31, ZEB2, CYBA, CXCL8, IGFBP3, CA4, RASIP1, BMP5, FARP1, AOPEP, CSRP2, EBF3, NEDD9, APCDD1, PTPN13, SCD5, ID2, ABRACL, EGFLAM, APLP1, SMG6, SLC40A1, CAV1, SCIN, LRRC4C, EDN3, SYTL2, PELI1, F13A1, MACROD1, GPR37, TMTC1, DOK5, RHOD, B3GLCT, LRRFIP1, IGFBP7, KLHDC1, RAP1GDS1, IRX5, CITED1, SEC14L1, KIF26B, HOOK1, C1orf54, MYC, CDH6, IRAG1, LRP8, ALDH1A1, FKBP11, RGS16, ASPN, SH3RF1, LGR4, PIH1D1, CDO1, DOCK11, ARHGAP6, BAZ2A, ROCK1, SH3KBP1, DAAM2, SNCG, FAT1, LAMC1, STARD8, PPP1R12A, KCNH2, SLC25A4, OGN, TGFB1, INPP4B, DSEL, CD9, MYH11, LTBP1, COX7A1, FGL1, BDNF, MINDY2, ST3GAL4, GRIN2B, MEOX2, ETS1, GALNT18, FILIP1, LAMA5, FAM174B, CAPN6, PPP2R2B, ETHE1, SEMA5A, NEDD4L, MYH9, GADD45G, FAM114A1, TBC1D1, UGP2, SNRPD3, COL6A2, CXCL14, PTN, GUCY1B1, CDH7, PDGFD, ENPP2, TGFB2, PPFIBP2, NME4, BHLHE40, DYRK3, SVEP1, ZBTB10, NR2F1, EPAS1, ELF3, GULP1, CACNB2, PEG10, RCAN2, NIBAN1, PDGFRB, THSD1, PTGS1, ADAMTS16, COL4A2, SSX2IP, SMOC1, MGP, CLEC3B, ANKRD24, LEF1, ALG5, NTN1, TSPAN18, CTNNA3, PTK7, ARHGAP42, MAP2, FAM177A1, CPE, ADAM22, THBS2, FKBP10, FST, TMEFF2, CRABP2, PLBD1, CYSTM1, KCNMA1, NSG1, PDLIM7, COL9A1, TNC, TLN1, ZC3H12A, ANGPTL5, DPT, RGS10, PTPN2, PSD3, GAS6, PID1, WNT2, ETS2, KLHL13, NEFM, PTX3, IGF1, CCDC80, ANXA6, KCNJ8, RGS12, TIMP3, LAMA2, VASP, PELO, AR, PEAR1, ENC1, SYNC, CREM, KCNAB1, FUOM, PPP1R9A, PACSIN3, SLIT2, ZBTB7C, NGF, TFPI2, ANGPTL1, RETREG1, CXCL1, NFIL3, MYO6, CIBAR1, SULF1, COL23A1, LPL, RALGPS2, RPGRIP1L, IRX1, EBF2, PYGL, AHCY, JPH2, ADAMTS19, TAGLN3, EMX2, ALDH1A3, CD200, CEBPD, FLNA, DIAPH2, SH3BGRL2, CA11, CHODL, ZFHX4, KLF13, APOE, GPC4, NID2, TNMD, DBNDD2, H2AJ, RAB3A, PPP1R14A, COL25A1, HS3ST6, DLAT, SLC26A7, NR4A1, DPYSL3, IGSF8, MYO10, KIF5B, PLPPR5, LONRF1, TSC22D2, HTRA3, RARG, RARRES2, ARHGAP28, CD36, NRGN, HIVEP2, WFDC2, DENND5B, GOLM1, ACKR4, PLPP2, CAV2, ASAP2, S100A4, OSBPL3, TNNC2, PDCD7, TRDN, CD81, PITX2, LXN, MAP3K20, RAB8B, SYNM, ARL4A, TMEM176B, RFC2, COL12A1, RGL1, GLRA3, TAP1, FUCA2, MRAS, SPON2, ENDOG, SOCS2, PLAU, SFRP1, STUB1, ARHGAP24, ANK3, CADM2, PKMYT1, IL6ST, CACNA2D1, COL21A1, PDE3A, MIDEAS, MEIS1, PAG1, NCOA7, ARHGAP12, PRR7, DSCC1, LTBP3, GOLIM4, ACACA, TAC1, ADRB3, SRPX2, AMN, KLF4, APOA1, ITPR2, IRX3, MYOF, S100A13, HK1, FBN1, KLF11, PIP5K1B, CHD3, PPP1CC, MEF2C, DSG2, EFNB2, MAP1LC3A, NINJ2, VGLL3, TNFAIP6, AJAP1, CDH2, GNAI3, CADM1, ISYNA1, CTSC, ADA, GPX1, FHL1, MDGA2, EDNRB, GRIA4, HOXA11, PTHLH, ROBO1, CGNL1, SHISA4, NAV2, SEPTIN11, TBC1D8B, CCBE1, SIPA1, ANTXR1, ARAP2, LAMB1, ZBTB16, MYO5A, LPAR1, INHBA, ABLIM1, SPON1, ACAA1, YPEL3, NPFF, ACER3, MEIOB, PTGS2, MMP23B, KIF5C, OTOR, ACTG2, TMEM59L, TPM2, HOXA5, ANGPT1, IGFBP4, DYNC2LI1, EDNRA, SACS, SPRY1, EPHA3, CPXM2, ZFPM2, COXFA4L2, KALRN, ALDH2, SP9, PDE4B, CAMK1, MAP3K1, PON2, PPP1R18, HSPG2, REM1, DPP4, PPP2R3A, ZNF628, TCF4, PINK1, ECRG4, CPNE5, ADGRE5, CORO1A, TPM4, HDAC5, SULF2, MAP4K3, DENND4C, PTPRE, CPD, PMEPA1, DLC1, COL18A1, TNFRSF12A, CASD1, ZNRF3, ITGA9, GRTP1, PRDM1, ADCY2, SNX10, CNN1, LURAP1L, FEZ1, IGF2BP2, SYTL1, KDR, JARID2, TRAF6, HAND2, SMYD2, NR4A2, ST7, HACD2, ROBO2, PGRMC1, LIMCH1, SLC27A6, ADAMTS2, ZNF618, MED13L, TCF12, MYLK, RIC1, KCP, AFAP1, PAWR, FHOD3, SOCS3, MYBPC2, NES, COL14A1, GNG12, EXOC6, NUPR1, RASGRP2, RDH5, DNAJB1, RAMP2, ARPC3, ITGA4, CHCHD10, KITLG, NAV3, LTC4S, TGFB3, HSPA2, CPA4, ADAMTS4, SMTN, ALCAM, ANGPT2, IGF2R, MINAR2, AVPR1A, CAVIN2, MAML2, HNMT, PLS3, ID4, PACSIN2, BICC1, IGFBP6, STAMBPL1, ARL6IP5, COL6A6, SERPINE2, ME1, IER5L, CERT1, PLOD2, TBX15, PRKG1, TMEM47, MEST, COX6B2, AFF2, ATP8B1, GUCY1A1, CKB, RARRES1, SH2D3C, GLT8D1, FZD4, TRAF5, IL6, SLC35F5, CILP, CCDC68, CHORDC1, MCAM, TNNI2, AGTR1, ASNS, TPPP3, LYRM2, THYN1, BCHE, DLK1, AIF1, P3H2, PLXNA2, BCL11B, LUZP2, TNFAIP8, SCUBE2, NRN1, CPZ, MT1A, KCNG2, VEGFA, NUCB2, PPARG, IFT57, SMARCB1, SLC2A3, NR2F2, FZD10, NFIX, SOX9, TMEM132C, MARK1, KLF3, EVA1B, SEMA3A, NIN, RHOJ, LRIG1, TASP1, PFKP, SEMA3C, RGCC, C12orf75, THBS4, PCDH18, GALNT13, MYL11, MANSC1, GRAMD2B, PHYH, ACTN4, PHKG2, CITED2, SPRED1, ITGA2, PTPRD, ENG, SLC12A2, PRKAR2B, ITGA1, LGALS3, PDE4D, COL4A1, PCSK5, ZFP36L1, ACTN1, WNT5B, PTH1R, KDM6B, PCOLCE, PODXL2, ABHD11, CHD7, KLF6, P3H4, SMAGP, SNCAIP, CRIP2, SMOC2, C1R, DPEP1, PKDCC, ANTXR2, ATF3, ADGRL3, HAGHL, GASK1B, MAN1A1, NOSTRIN, SPARCL1, MET, DOCK10, OPTN, FAM107B, RGS2, PITPNM1, ACTN2, SPATS2L, CUX1, ZFHX3, ANXA1, CLMN, CLEC11A, MYL4, ABCC9, LAMB2, PRRX1, AFF3, RAP2A, TANC1, CHMP2B, PEX3, COL6A3, PAM, CADM3, CLIC4, CMIP, THBS1, CEBPG, CHN1, IRX6, TWIST1, RGS5, RSPO3, PDGFA, TAGLN, KHDRBS2, FADS3, CRISPLD1, TRPV2, MBNL1, FGF10, F2R, HOXC9, KLF2, PKN1, RCSD1, RHOB, MYL9, ACSL3, GFRA1, BRAF, FHL2, TMEM120A, CCND1, CTTNBP2, LOX, UXT, B2M, DKK2, ZFP36, C1QTNF2, FAP, BAMBI, SLC8A1, TOP2B, SLC4A2, TRPC6, ADAM12, EMP1, RXYLT1, SKIL, GTF2IRD1, GSN, PTEN, MICALL2, FAM184A, HTR1F, STX11, DCBLD2, EEF2K, ARSA, SDR16C5, NRTN, CACNA1G, LSAMP, CCL2, KIAA1217, GNG2, NEFL, ZNF608, PAPLN, CXCR4, TIPARP, ARHGEF26, EPHA4, ADAMTS7, CYP27A1, RASSF9, S100A16, PARD3B, SH2B3, PDE5A, RBP4, DOCK5, REPS2, CXXC5, PTGDS, STAC, CTNNAL1, FRZB, RGS4, CRABP1, TTC17, MAP3K5, HEY1, CASK, PLK2, SERPINF1, UCHL1, TSHZ2, ETV1, HMGB3, SCLY, COL5A2, PARM1, ADIRF, BAX, BEND7, SSC5D, PROM1, PDGFRL, NFIB, ITGA7, PLEKHO1, CLIP2, OSR2, AQP4, CDK2AP2, HUNK, MEDAG, IGFBP2, FIBIN, ANPEP, CGGBP1, ARHGDIB, CDPF1, HYCC1, IRAK1BP1, ARHGAP20, CHD5, SLCO3A1, BLVRB, RBPMS, ASXL3, SFRP4, VSTM4, APBB1IP, SORCS2, BCL2, SNX5, COL11A1, TOX3, GTPBP4, CDC42EP3, MOB3B, ERCC6L2, C3, PCDH7, TIMP2, P3H1, GALT, SMAP2, PAPPA2, FOXP2, TGFBI, SEMA3D, CAVIN1, CLDN10, NFATC4, A2M, SSPN, TINAGL1, GNG11, FRMD6, MBOAT1, DUSP16, RAD18, TRPS1, RXRG, SWAP70, GAL, PDLIM1, THBS3, NRK, SASH1, CCDC62, LPIN2, NKD1, PGM5, HIPK2, DISP1, ITPRID2, WNT2B, ZBTB20, CBLB, NKIRAS1, CCL11, ACAD8
Column: mmc6.xlsx-Table_S5-Table_S5_Differentially_expressed_genes_identified_for_progenitor_populations_at_the_cluster_and_subpopulation_levels; mmc6.xlsx-Table_S5-Unnamed_6

Genes (925): MYOF, DOCK10, TRAF5, GRIN2B, NFIL3, PEG3, ACKR4, DUSP16, SSX2IP, RFC2, TNIK, HYCC1, MAP1LC3A, SPON1, ENG, LY96, NAV2, A2M, PTGDS, ATP8B1, NEDD9, ISYNA1, CKB, REPS2, TRPC6, FXYD5, RAB3A, ANGPTL2, PAG1, NR4A2, SPRED1, ZFHX3, TBC1D8B, PPP2R3A, SH3BGRL2, GAL, FADS3, KLF2, PAPPA2, IRAK1BP1, EML4, SCN1A, FGF10, SYNC, SLC8A1, RGS12, FGL1, PHKG2, KIAA1217, NINJ2, PTK7, PTX3, SFRP4, ABHD11, MEIS1, MEDAG, AFAP1, DLC1, HIPK2, KITLG, SIPA1, YPEL3, PITPNM1, KALRN, TNNI2, IGFBP6, IFT57, SIK1, NKIRAS1, NRGN, KLHDC1, SLC35F5, CACNA2D1, EGFL6, TMEM47, C12orf75, FKBP10, NSG1, PTPRE, MFAP2, FGF7, TWIST1, HOXA11, EPAS1, ZNF628, GLRA3, CD9, UGP2, LPIN2, PPP2R2B, TNFAIP8, LGR4, COL6A1, FOXP2, FHL1, SCD5, CRABP2, PTH1R, SMAGP, PARD3B, COL6A2, RARRES2, ARHGAP12, IER3, KCNJ8, DUSP6, CXCR4, KLF6, TASP1, C1R, NUCB2, THBS4, TAP1, ZBTB20, LAMA5, ALDH1A1, MINDY2, SLC12A2, ENPP2, AFF2, GNG11, HEY1, PLBD1, ZFHX4, MYO1B, CHCHD10, ACTN1, COL23A1, OSR2, ADA, NID2, EPHA4, THBS1, PTGS2, TNMD, ST7, CAPN6, CEBPD, SNRPD3, ZEB2, KLF4, PRKAR2B, NFIB, ZBTB7C, ZNRF3, HDAC5, PAPLN, ANPEP, SEMA3C, TRDN, ARSA, HOXA5, PTMS, SMIM13, ARHGAP28, TNC, PEAK1, PDE4B, REL, CTNNAL1, ACSL3, FAM162B, PSMD11, OTOR, ARPC3, MFAP5, RARG, CAV1, CASD1, FZD4, SMTN, MAML2, RAMP2, SKIL, TNXB, CERT1, BEND7, EVA1B, NUPR1, COL12A1, STX11, SNX5, RPGRIP1L, EGFLAM, CAVIN2, IRX6, TPM4, ANGPTL1, ETS1, ID4, MYH11, UBE2E2, TAGLN3, CCN3, PLXNA2, CRABP1, TNNC2, PELO, CREM, IQGAP2, LONRF1, PPP1R14A, AHCY, CHMP2B, BAX, PCSK5, CPZ, RARRES1, ANGPT2, GLT8D1, FAM184A, ARHGAP6, FBN1, CMIP, SMOC2, TGIF1, COL21A1, ANTXR2, ARHGAP24, SOCS3, GNAI3, APCDD1, SH3KBP1, LSAMP, CCBE1, PGM5, ADIRF, PMEPA1, PDE3A, KDM6B, B3GLCT, APOE, NES, GTPBP4, SPATS2L, TSHZ2, ADAM12, MDK, PROS1, SNCAIP, NR2F1, CILP, CD55, TMEM120A, DPEP1, CAP2, MACROD1, BDNF, IGSF8, ARHGDIB, RAP2A, LRRFIP1, DBNDD2, RCSD1, CGGBP1, ADRB3, NEFL, PIP5K1B, ADAM22, TRPS1, CACNA1G, ALDH1A3, IL11RA, ABCC9, SDR16C5, FAM177A1, GPR37, SNX10, IRAG1, TLN1, AHR, DYRK3, APLP1, ABRACL, TAGLN, DOK5, GRIA4, TIMP2, MMP23B, IGFBP3, SYTL2, KIF5C, GULP1, ALG5, CMTM8, ALCAM, SOX9, UXT, MYL11, COX7A1, PKDCC, JUNB, CCND1, WNT5B, FEZ1, GRTP1, PAWR, PRRX1, MED13L, C1orf54, CLMN, PTEN, AVPR1A, ZNF618, DKK2, INPP4B, ADGRE5, COL18A1, DLK1, ACTC1, APBB1IP, GALNT13, BAMBI, STUB1, PTPN13, TNRC18, P3H1, SULF1, NFIX, NR4A1, AIF1, COX6B2, MEIOB, PDGFA, AGTR1, WNT2, GSN, CCL2, MAP7D3, EMP1, CAV2, GFRA2, MTSS1, LRP1B, TAC1, CPE, VASP, NREP, ID2, HUNK, SMG6, GAS6, MYO18A, PTGS1, CXXC5, ITGA1, SWAP70, LPAR1, KCNAB1, ETS2, TMEM176B, PLPP2, ITPR2, CDH2, C1QTNF2, IGFBP7, NAV3, ARHGAP20, DSCC1, SRPX2, RGS16, MBNL1, PDIA5, CITED2, SFRP2, LIMS1, LRIG1, LUZP2, SLC4A2, COL4A2, TGFB3, MAP3K5, CXCL14, RGS5, TANC1, TFPI2, TGFBI, NRN1, SEMA3A, MCAM, COL25A1, ASXL3, CCDC62, PLOD2, IRX3, ZFPM2, ADAMTS2, CHORDC1, SYNE2, ARPC1B, PLEKHO1, ALDH2, ARHGAP29, PHYH, SLCO3A1, NEDD4L, SCLY, SHISA4, CDK2AP2, CLEC3B, PEX3, CDH6, PTPRD, RETREG1, GNG12, MT1A, GUCY1A1, PODXL2, CAMK1, ZNF608, MYO6, FAM174B, TRAF6, PGRMC1, NKD1, SSPN, AFF3, RASGRP2, MAN1A1, SEMA5A, TCF4, DPT, PTHLH, PPFIBP2, SH3GL3, C3, GUCY1B1, RFXAP, JARID2, FARP1, TIMP3, VGLL3, SACS, SMOC1, DLAT, NFKBIB, CYBA, SLIT2, HTR1F, CPXM2, ADAMTS4, VEGFA, BCL2, MAGED4, NGF, DISP1, RASSF9, BICC1, NIBAN1, BID, ACTN4, HSPG2, RGCC, ZBTB16, PAM, NFATC4, GOLM1, CCL11, MAP4K3, EDN3, ZC3H12A, APOA1, ANGPT1, IGF2BP2, HS3ST6, GADD45G, CEBPG, SORCS2, BLVRB, CCDC68, MYH9, ME1, COL9A1, MACROH2A2, SPON2, INHBA, ACTG2, RHOD, SVEP1, CPNE5, TNFAIP6, CDKN1A, FHL2, TPM2, RSPO3, SLC40A1, IGF2R, PKMYT1, CPD, CXCL1, REM1, ROCK1, CDPF1, HMSD, RSPH9, KHDRBS2, PRDM1, LIMCH1, ARHGEF26, LAMB2, FAP, ARHGAP31, KIF21A, KCNH2, HAND2, MDGA2, FHOD3, BHLHE40, PDGFRB, SMYD2, SMS, WFDC2, SLC25A15, PCDH7, IRX2, THBS3, PCBD1, ASAP2, CSRP2, DOCK11, LPL, SFRP1, EMX2, P3H4, UCHL1, CYSTM1, ROBO1, FAM107B, SULF2, DAAM2, BACH1, ANXA6, SNCG, CTSC, SPRY1, HSPA2, PKN1, SOCS2, CD81, RAI14, DIAPH2, H2AJ, PDE5A, GTF2IRD1, SH2D3C, AOPEP, SEC14L1, PITX2, PTPN2, SLC25A4, PPARG, ECRG4, GALNT18, KCNMA1, CDH7, NCOA1, SERPINE2, ARAP2, NTN1, MYC, ENDOG, NR2F2, MYBPC2, MYO10, RXRG, IGFBP4, EZR, CNKSR3, ITPRID2, IRX1, DPP4, ADCY2, ZFP36, TSPAN18, ZFP36L1, ACAA1, CYP27A1, PLP2, MAP3K1, FZD10, EDNRA, RGS2, FKBP11, SCG5, CRLF3, NRTN, CRIP2, S100A13, OGN, CHODL, MYL4, MDN1, PDGFRL, GPX1, TSC22D2, LURAP1L, THYN1, PYGL, ANKRD24, LEF1, ZBTB10, WNT2B, ABLIM1, OPTN, NRK, MGP, FAT1, PDLIM7, RBPMS, OAZ2, SCIN, ETHE1, PCDH18, AMN, DCBLD2, MME, PACSIN2, COL6A3, FAM114A1, PLPPR5, KLF11, CHD4, LXN, HACD2, HOPX, COL4A1, EPHA3, PINK1, CYP2D6, SSC5D, CLDN10, STAMBPL1, EBF3, KLHL13, IGFBP2, LRP8, LGALS3, RIC1, NIN, CTTNBP2, ANK3, ENC1, FRMD6, DENND5B, TIPARP, FUCA2, GFRA1, CLU, EIF2S2, HAGHL, SH2B3, SYTL1, PPP1R9A, TOX3, CPXM1, MYO5A, RGL1, P3H2, ARHGAP42, MEOX2, GASK1B, PROM1, MET, SHB, CADM2, CLIC4, BAZ1A, S100A4, SEPTIN11, KLF3, PTGES, ATF3, COL13A1, ACAD8, CD46, BMP5, CDC42EP3, FLNA, PALM2AKAP2, RHOB, SH3RF1, ADAMTS19, TMTC1, KCNG2, RAP1GDS1, DENND4C, TOP2B, ANXA1, KLF13, TTC17, CPA4, CLIP1, CPED1, CLEC11A, TCF12, KIF5B, SEPTIN4, LOX, NOSTRIN, ROBO2, NPFF, SPTSSA, BRAF, PPP1R18, DMD, PID1, TGFB1, CCNB2, SLC26A7, ITGA4, KIF26B, NME4, CACNB2, ITGA7, PTN, TMEM59L, CADM1, RGS4, FABP5, MUSTN1, PDCD7, GNG2, ANGPTL5, CD200, MEF2C, ATXN7, SP9, DPYSL3, CNN1, DNAJB1, NRIP1, CASK, PRR7, TMEM132C, F13A1, ST3GAL4, MANSC1, CHD7, CIBAR1, DOCK5, CUX1, FUOM, MAP3K20, GOLIM4, ADGRL3, S100A16, SCUBE2, CXCL8, PRKG1, CHN1, MRAS, CDO1, THBS2, KHDRBS3, EBF2, SYNM, CLIP2, ETV1, EDNRB, ANKRD62, ASPN, EFNB2, COL6A6, ADAMTS16, RBP4, PLS3, FST, CALML4, RBBP8, HOXC9, COXFA4L2, CBLB, MINAR2, PHGDH, STARD8, PON2, CHD5, RASIP1, HLA-B, PEG10, ERCC6L2, AR, TBX15, TPM1, ITGA2, PTPN1, PPP1R1A, RRM2, THSD1, PPP1R12A, HIVEP2, LRRC4C, HOOK1, RAB8B, ARL6IP5, LTC4S, LTBP3, MEST, KCP, IGF1, GPC4, EEF2K, CITED1, SPARCL1, CRISPLD1, COX4I2, LGALSL, TPPP3, PDLIM1, APOBEC3H, BCHE, PIH1D1, EXOC6, CPNE2, ACTA2, MBOAT1, IL6, RGMB, MYL9, SLC6A18, PDGFD, CTNNA3, ARL4A, ADAMTS7, CCDC80, RHOJ, B2M, SMAP2, MICALL2, PLK2, COL11A1, ACER3, TGFB2, PARM1, SLC27A6, OSBPL3, SLC16A11, CADM3, MOB3B, CORO1A, PEAR1, KDR, DSEL, RXYLT1, FILIP1, TRPV2, PDE4D, CAVIN1, CA11, ASNS, AQP4, STAC, TBC1D1, IER5L, CNTRL, MIDEAS, PELI1, HTRA3, MYLK, MAP2, HEXB, OSBPL9, RGS10, F2R, RALGPS2, LTBP1, CA4, JPH2, AJAP1, REEP5, ELF3, NEFM, PPP1CC, SEMA3D, NCOA7, GSTP1, PDLIM3, IL6ST, PSD3, DYNC2LI1, RASGEF1B, CRIP1, BAZ2A, CD36, COL14A1, RDH5, PFKP, TINAGL1, ACTN2, ACACA, PLAU, SERPINF1, COL5A2, CGNL1, SMARCB1, TMEFF2, DTNB, TNFRSF12A, RAD18, PCDH11Y, RCAN2, BCL11B, SLC2A3, HK1, PCOLCE, GRAMD2B, LAMB1, HNMT, FRZB, IRX5, MARK1, SCG3, IFITM2, STON1, DSG2, FRY, SASH1, ITGA9, FIBIN, CHD3, LAMA2, LAMC1, VSTM4, ANTXR1, PACSIN3
Column: mmc6.xlsx-Table_S5-Unnamed_8

Genes (805): DCAF7, TCEA3, RPL26L1, GNG11, PCMT1, KNTC1, ILF2, PDLIM1, SMC4, CIT, TAX1BP1, SSRP1, CBX5, ACTL6A, GUCY2C, RHEB, COL21A1, SMC6, CEP162, PCCB, CAMKK2, MPHOSPH6, ATP2B4, SUV39H2, KGD4, PPP2R3C, KPNA2, CENPT, MYLK, CCDC80, LSM2, AHCY, UBL4A, MDH1, NSMCE4A, CNTROB, ALKBH7, NEK2, CAPG, CSPP1, CNN1, TPX2, ACTN1, HELQ, CRABP1, RFC2, CCDC107, TSACC, SPC24, YIF1B, RNF7, H1-10, CHEK2, KIF18A, H2AX, OXSR1, CKS1B, NUP54, HDGFL2, MCM3, RSBN1, TUBB6, MCM4, CEP78, MCM5, PLK4, TWIST1, PRIM2, BLVRA, METTL17, CDC27, KIF15, PIGB, EBF2, POLE2, SAT1, PRIM1, PPM1B, ZW10, VARS1, H1-3, TRIP13, NUP50, CYC1, BORA, ATP11C, CENPP, NCAPG, GNG12, REXO5, SRPX2, NSD2, POC5, SNRPD3, HMG20B, CA11, C12orf75, CDKN3, CCNE2, CENPQ, FABP7, CHEK1, PDF, CLEC3B, GJC1, FAM114A1, PPP5C, RUVBL2, CNIH4, CDK1, SHCBP1, C1orf35, MAST2, TCOF1, SUDS3, POC1A, CCDC112, POLD2, LYAR, INCENP, PKNOX1, CDCA7L, ZWILCH, CCT6A, SSX2IP, CCDC34, CDC7, ZNHIT3, NUP205, LBR, COQ9, AURKB, SMOC2, EMP2, MYEF2, ADI1, SMTN, SWI5, CEP85, SRRM1, YLPM1, IQGAP1, CKAP5, NCAPH, VKORC1, CENPS, IGFBP2, CENPI, BLM, UCHL5, RHOD, GSTM3, CNTLN, MCM7, CEP44, ANAPC2, CEP55, ISYNA1, PHGDH, BRD8, ATF7IP, MCUB, PPP2R5C, HDAC6, MCUR1, TMPO, CHAF1A, MTHFD1, PARP1, MAD2L1, MACROH2A1, QARS1, CEP57, LNPK, GKAP1, MAGT1, LIN9, IFI6, NRM, MRPS25, PPARG, SMARCB1, HNRNPA2B1, ILF3, MCMBP, MRPL40, KHDRBS1, CCAR1, MPHOSPH9, NES, ANAPC4, TUBB4B, EXO1, PBK, CERS1, TP53BP2, CDK2, HP1BP3, DRC4, IQGAP3, FKBP11, RNF168, POLE3, H2AC21, PCSK1N, TAF1L, DDX20, NAA38, HMGN5, HDGF, H1-2, ASH2L, CEP20, RAMP2, FANCI, THYN1, POLD3, CCND2, ANAPC5, DNAJC9, DSCC1, OXR1, SFRP2, TBC1D1, CEP250, CIP2A, CLSPN, P3H3, KDM5B, ABRACL, ITIH5, PPP1R9A, COX20, ANGPTL1, UACA, SNRPA, CENPH, PTGS2, WDR62, CARHSP1, S100A13, LGALS3, TIMELESS, CYB5A, ATR, MAP1A, G2E3, TSPAN31, NT5DC1, NUP98, UHRF1, H1-5, H1-1, LTBP3, LRRCC1, MINDY4, LXN, TPPP3, ADCK5, CKAP2, TBC1D8B, CCDC167, NDUFV3, KIF11, DONSON, SLC27A3, SMC2, MBD4, TES, GMNN, DEPDC1, TOR1AIP1, MSH6, ATAD2, POLR1G, RTKN2, SMC3, HAUS1, PAXIP1, IGFBP6, HNRNPA3, MNS1, TDP1, PLK1, TRAPPC6A, SUZ12, MTFR2, WDHD1, UBE2T, UCP2, RNASEH2A, SLBP, RBBP4, USP1, ORC6, CEP128, MPC1, CORO1C, MFAP5, CDC20, CIZ1, MAP3K20, PTGR1, TTF2, ROBO2, PHF19, H2BC18, UCKL1, OBI1, DHFR, RSRC1, CHCHD10, TNPO3, FERRY3, STMN1, TYMS, BUD23, RPA1, CTCF, IGFBP5, NUPR1, COL18A1, MRPL18, SEPTIN10, ZNF143, HS3ST6, HMMR, RARG, DTL, LCORL, ARPC5, UBALD2, TPM2, FUOM, H2BC3, DEPDC1B, SCT, ODF2, TNFAIP8, ANKRD54, ACTN4, PYGL, RACGAP1, UBE2D2, KIFC1, KIF22, CDCA3, RBM15, BAZ1B, PBX3, PSMB10, MRPS26, NCAPG2, PKMYT1, AAAS, H2BC21, NUP85, SSC5D, TMEM132C, RBM12B, CCHCR1, LSM1, CENPO, DCTPP1, PHIP, ELF1, EVL, CCDC62, TSEN34, DNAAF6, ZFHX4, SLC7A10, PPIL3, ANAPC10, GLRX5, DNMT1, LMNB1, SACS, MTBP, ANKRD9, TIPIN, PCK2, DAZAP1, CEP97, RFC4, NRK, SMARCA4, FBXO5, NSMCE2, SERPINF1, TICRR, PLGRKT, CCL2, HAT1, RFC3, USP37, YPEL3, SLC25A11, GALK1, PKP4, STIL, NDE1, TGFB3, FNBP1L, POLR3H, SKA1, H2AC7, PPP2R2B, CCNG2, PTH1R, MYH10, NHP2, SGO1, ABCB7, CMSS1, SORCS2, EXOSC8, COL5A3, FKBP5, BCS1L, FGF7, KIF5B, SAP30, MRE11, ACTA2, HELLS, VRK1, IGFBP4, CHD1L, CDC6, GPSM2, GNL2, NEDD1, DCP2, IRX2, MELK, ITGB3BP, RAD21, OGG1, SCARA5, MMS22L, FKBP4, PRC1, CHORDC1, DAB2, ZWINT, MSH2, MTF2, MAP4K4, MYO5A, BUB3, PIEZO1, ASAH1, CTNNAL1, ACOT7, TNC, CAV2, NAV2, ERCC6L, NUP107, CENPA, MGME1, FAM177A1, RBM10, NEIL3, IGF1, LMNB2, DBF4, PRRC2A, CNTNAP1, RANBP1, POLD1, GRIN2B, DNA2, RAB8A, HNRNPD, TP53, UBE2S, ATL2, H2AC20, CENPW, TTLL7, RFXAP, DIAPH3, PHF5A, DNAJB5, SNRPG, PTGDS, MMP23B, CCNB2, RNASEH2B, TTLL1, NAV3, SMC1A, ZMYM1, DTYMK, NUP37, HDLBP, KBTBD2, ZUP1, SMCHD1, DHX9, DCPS, SUPT16H, MRPL39, SF3A3, DLGAP5, SIVA1, H1-4, TBCCD1, DYNC2I2, HPF1, KNSTRN, PCSK5, SASS6, HAGHL, CEP152, KIF27, ANLN, CNTRL, PARPBP, TUBB, CACYBP, CDCA8, RPAIN, AFAP1, TAF5, POLQ, CENPK, NCAPD2, NXT1, GSN, ZGRF1, EZH2, TONSL, XRCC1, MYBL1, GPAA1, AP1S2, HMGB3, SYNE2, BUB1, SAXO6, HNRNPLL, PAM, TCEA2, VEGFB, KCTD9, CDC25C, MYBL2, PLPP3, NR2F2, CCDC61, TRMT2A, RPN2, IGFBP3, MEIOB, TAF15, THBS3, RRM1, PLS3, NUF2, SRSF3, KPNB1, NIBAN1, CAV1, ASRGL1, DDX55, SNRPB, SEMA3C, SAE1, NICOL1, UBAP2, ECT2, ADIRF, CSE1L, H2AZ1, NDC80, CDH6, NAA35, KLF6, SFMBT1, PTBP1, C20orf96, POLH, NCAM1, NUMA1, MYH9, MCM6, CDCA5, CCNA2, CREBRF, HAND2, TRIP4, IGF2BP3, SRRT, TRIM37, IDH2, UQCRQ, CYB5B, MEAF6, DNMT3B, MEOX2, ARHGAP29, ADGRL1, NUP58, TTK, DKKL1, SPDL1, ZMYND19, SRSF10, NOP14, E2F8, CKB, H2AC25, ECM2, APRT, PARP2, FSBP, NTMT1, UBE2I, ANAPC1, ME2, CALM2, LRIG1, DDX39A, CCDC18, OIP5, UBA2, LMNA, COQ7, KLF2, AHCTF1, TROAP, RPGRIP1L, PIAS1, H2AC6, ALDH1A3, GLIPR2, LIN54, C1orf52, SCO2, CCND1, NUDC, SACK1D, RASAL2, ZNF567, NEFM, MBOAT1, TUBA1A, CAD, PMP22, AURKA, ACTR10, ACP1, CORO1A, BANF1, HMGXB4, PRADC1, CEP83, TOPBP1, GPX1, KIF20A, COPZ2, BMP2K, CDCA2, ETS1, POGLUT2, GFRA2, CKAP2L, RAD54L, YBEY, BARD1, AACS, DPY19L1, MND1, CDCA7, MASTL, H1-0, ZFAND2B, SSNA1, CDKN2C, ESPL1, CCT5, MEST, CENPN, TEX264, LIG1, RAD18, PRR11, CCNF, HJURP, DDX11, WDR76, ADK, NPAT, KHDRBS3, GRK4, PCNA, KIF20B, RMI2, MCM2, CAPN6, H2BC15, IPO5, PLBD1, ODF2L, KMT5A, OGN, CNOT1, JPT1, FAM76B, CCDC28B, CDC45, RPAP3, WRNIP1, FANCD2, NRGN, MMP2, LSM4, MACROH2A2, USP39, BRCA1, SPC25, SELENOM, GRP, FBN1, MTCL2, CCSAP, CUTA, ANXA1, ZC2HC1A, C1orf122, BTBD10, EIF1AX, CADM1, CCDC88A, ROCK1, WEE1, TMEM50A, UBN1, S100A11, SUPT3H, SRI, RAD51AP1, TSLIG1, SLF1, SMG1, CMC2, IFT80, CD9, FZR1, EXOSC3, PPME1, SNIP1, SFPQ, C5orf34, DKK2, MGST1, KIF23, RBL1, YIF1A, TMEM97, ALYREF, BRMS1L, CEP135, NELFE, NUP155, MTRFR, IGFLR1, LSM5, ORC1, GMPS, CLIC1, PPRC1, KIF2C, WIPI1, TUBGCP5, CASP8AP2, ENPP2, BAZ1A, PIMREG, ESCO2, FABP3, QSER1, XPO1, ASPN, CEP70, BRIP1, PRIMPOL, KANSL1L, IGF2R, AASDH, CKS2, RIF1, FST, SEPHS1, KIF4A, HAUS3, TOP2A, CENPL, GRTP1, POLA1, NUP93, ATL3
Column: mmc6.xlsx-Table_S5-Unnamed_14; mmc6.xlsx-Table_S5-Unnamed_20

Genes (912): H1-4, CDC27, OIP5, GMCL1, TNFAIP8, RACGAP1, RPN2, CCDC80, ATAD2, ILF2, UCKL1, RNASEH2A, TSPAN31, PTH1R, PALM2AKAP2, MAD2L1, KNSTRN, NSMCE4A, LXN, DSCC1, ANXA1, SAE1, NNAT, CENPW, CCT6A, NOP14, CCAR1, C8orf76, IFITM2, GKAP1, AHCY, RAD21, RNF7, MCMBP, SUZ12, LSM2, WDR62, DDX11, TUBB6, HDAC6, PCNA, COL5A3, RAMP2, GMPS, SCT, ARPC5, POLE2, SRSF3, DYNC2I2, NUSAP1, PBX3, KIF5B, IGFBP2, ZC2HC1A, YIF1A, DNA2, DAB2, MYH10, IGF2BP3, MRPS26, SWI5, TMOD3, WBP11, UQCRQ, CCDC88A, CORO1A, H2BC3, RTKN2, MTCL2, MSH2, TACC3, RASAL2, CCL2, THYN1, KIF22, EXOSC3, SELENOM, ARPP19, SMARCA4, RHEB, HAND2, RANBP1, MBOAT1, WRNIP1, CIT, TCEA3, H2AC7, CENPN, SMC1A, CHEK1, ATR, ARHGAP19, PAM, HJURP, TPPP3, DRC4, KIF2C, TNPO3, MRPS25, ACTL6A, NRM, SMARCB1, P3H3, CKAP2, SIVA1, NR2F2, MAP1A, FKBP5, RFC2, ORC1, DNMT1, SORCS2, OGG1, ARHGAP29, SLC25A11, PCK2, CRIP1, MACROH2A1, CENPA, ZFHX4, MFAP5, MAP4K4, KDM5B, LGALS3, POLD1, CMC2, BUD23, NDC80, MRPL40, ESCO2, DAZAP1, LIN54, CDC25C, BAZ1A, ATF7IP, KHDRBS3, HELLS, MEST, KIF11, SERF1B, LSM1, HAGHL, SASS6, EIF1AX, LIN9, SNRPA, SLC7A10, MCM7, SAT1, GRK4, NELFE, NT5DC1, ESPL1, ASAH1, BAZ1B, NICOL1, C1orf122, BRMS1L, ITIH5, KIF20B, TTLL7, CEP152, CEP162, PSMD14, ANAPC5, BLM, MCUB, CEP128, COQ7, CEP55, TPX2, NUP155, SAP30, TSACC, KCTD9, GLRX5, SSNA1, HMGXB4, RUVBL2, ODF2L, TP53, PEG3, IGFLR1, ABCB7, CDCA5, PLPP3, H3C1, NCAPD2, CNOT1, PCDH11Y, RBBP8, PKNOX1, ZW10, ACTN1, TAF5, KIF20A, COL21A1, PRIM1, IGF2R, DNAJC9, TGFB3, KATNBL1, EBF2, OGN, SRSF2, G2E3, UHRF1, CCND1, CKAP5, AASDH, EWSR1, NCAPD3, TBC1D8B, CALM2, CAV1, HAUS8, KNTC1, EZH2, SEPHS1, SMG1, KGD4, ELF1, S100A11, CCND2, MACROH2A2, FBXO5, TMEM97, CISD1, UBE2I, CENPI, CDKN2C, POLR1G, OBI1, COL18A1, CEP57, MTBP, KIF18A, CYB5B, PTMS, CEP135, TEX264, DHX9, MBD4, CLEC3B, TOP2A, ZMYM1, H2AC6, UBE2D2, DONSON, UCP2, DNAJB5, GLIPR2, H3C4, MTFR2, PCSK5, GNG11, TOPBP1, ADGRL1, SKA1, CENPT, CEP250, COPRS, GSTM3, BRCA1, UNG, GAS2L3, UBE2T, SFPQ, BORA, IQGAP3, RARG, CEP44, SPC25, BRIP1, TRIP4, LMNB1, PTGDS, VRK1, CKS2, NAA38, KPNB1, H2AC4, HP1BP3, LSM5, PAXIP1, PLGRKT, SMCHD1, CAPN6, CENPO, MSH6, TDP1, RPL26L1, RBM10, CCNB2, ATP11C, HDLBP, GNG12, TRIP13, LYAR, CCNB1, LNPK, IGFBP4, NTMT1, CCDC18, DBF4, CCDC112, PRRC2A, LRRCC1, PXMP2, COX20, H2AC25, ANAPC4, TMEM132C, KIF23, H2BC21, ASH2L, ZFAND2B, NUP133, NDE1, RNPS1, CENPK, PPP5C, DTYMK, LIG1, ZWILCH, AFAP1, CCHCR1, CNTNAP1, MCM5, NSD2, PHGDH, ACP1, PPA2, SMOC2, RSRC1, H1-0, FABP7, SMC3, MCM4, IFI6, IGFBP5, YIF1B, XRCC1, UACA, CENPH, NUP50, DTL, POLR3H, FAM76B, CUTA, FUOM, ERCC6L, RBM15, ADCK5, SCARA5, KIFC1, KMT5A, MRE11, NEDD1, DEPDC1B, NEK2, SKA3, GMNN, DIAPH3, CCDC34, PTBP1, MMP2, RBBP4, RSBN1, RNASEH2C, ZNF143, ECM2, E2F8, H2BC18, OXSR1, ROBO2, TAF15, SEMA3C, DEPDC1, UBALD2, H2AC21, RRM1, CACYBP, MCM6, CEP85, HMG20B, AURKB, ANKRD9, DNMT3B, TUBB4B, SUDS3, ACTA2, RRM2, YBEY, TNC, CENPS, AP1S2, ABRACL, ORC6, EZR, GNL2, RFC3, RPA3, LSM3, HMGB2, FABP5, AURKA, XPO1, PPP2R3C, PPP2R5C, MTF2, KLF6, UBAP2, NCAPG2, PCSK1N, NSMCE2, RAD18, RFXAP, POLQ, POC1A, NEFM, CREBRF, TCOF1, FAM114A1, H1-5, MMP23B, CNTRL, CCDC62, TRMT2A, PLK4, PLP2, DDX55, H2BC15, NUMA1, SUV39H2, TUBA1A, NPAT, RFC4, H2BC7, MPHOSPH9, CBX5, C12orf75, SUPT16H, HS3ST6, TRIM37, AARSD1, SNRPD3, CKAP2L, NEIL3, C5orf34, SMC4, MYBL2, ILF3, RBM12B, DCAF7, HNRNPD, HMMR, IDH2, NXT1, TAX1BP1, HNRNPA3, CHEK2, SUPT3H, H2AX, CENPP, NUDC, CCNA2, PPM1B, TWIST1, SACS, GPAA1, SSRP1, CDC45, FANCI, CCNF, H4C14, EEF1AKMT2, CDCA8, TUBB, SACK1D, CDCA2, CNTLN, UBR7, RBL1, TYMS, CHCHD10, MIS12, SRSF10, PDF, RAD54B, GRIN2B, H1-1, USP37, MINDY4, MND1, SNRPG, GJC1, MYH9, NUPR1, DHFR, CADM1, HELQ, YLPM1, HNRNPA2B1, H2AC20, NDUFV3, MCM2, BID, NUP93, PPP1R9A, DCP2, MMS22L, PPARG, KLF2, NCAPG, DUT, SLBP, SEPTIN10, NUP58, CKB, TIMELESS, CTCF, SRRM1, DPY19L1, TTF2, S100A13, PIMREG, CENPQ, OXR1, MCM8, IQGAP1, ANP32E, DDT, ALYREF, CGAS, BMP2K, CCSAP, CERS1, ECT2, EXO1, WDR76, ACTN4, TTK, IPO5, WEE1, MRPL18, HPF1, KPNA2, WIPI1, SNRPB, GSTO1, NUP85, PRR11, UCHL5, CYC1, H1-10, TICRR, MRPL39, SF3A3, CCDC61, MYEF2, CDCA3, MYBL1, PA2G4, MYO5A, CDCA7, CASP8AP2, CCN3, NUP205, RAD50, HMGN5, H1-2, PYGL, ACOT7, LCORL, FST, DKK2, RAD54L, C1orf52, LBR, PPIL3, ZFP91, SCO2, H2BC6, SRPX2, ALKBH7, MGST1, POLA1, ME2, ITGB3BP, HAUS1, EVL, PMP22, STMN1, USP39, BOLA3, SEPTIN4, FZR1, BLVRA, TCERG1, H3C11, TONSL, NAV3, H3C14, COQ9, HAUS3, ANP32A, CCDC167, BUB1B, MGME1, GPSM2, FBN1, HDGF, RAD51AP1, BUB1, MEAF6, NUP54, ATL3, GFRA2, PARP2, ETS1, CEP20, NCAM1, CDC25B, CCNG2, CNN1, POLH, CARHSP1, NOP56, POLE3, DNAAF6, RPAIN, PIAS1, CDKN3, KIF15, ANP32B, ALG10, MCM3, MYLK, ADK, CNTROB, MDH1, SMC6, CDC20, CAV2, POGLUT2, KBTBD2, POLD3, PCCB, C11orf98, SPDL1, WDHD1, RPAP3, THBS3, RPGRIP1L, TIPIN, CKS1B, MAST2, ZUP1, RPA1, CARD18, LRIG1, FTL, MXD3, CAD, PLBD1, LSM4, SAXO6, KHDRBS1, ENPP2, NCAPH, TRIM59, UBA2, TTLL1, NIBAN1, ALDH1A3, CCDC107, USP1, HIRIP3, SGO1, CAMKK2, EMP2, C20orf96, MEOX2, CLIC1, ZMYND19, CENPL, MTRFR, G3BP1, H2AC17, CDC7, BARD1, CDCA7L, PCMT1, PHF19, KANSL1L, UBE2S, ASPN, CCT5, RIF1, CCDC28B, IRX2, PRPS1, NHP2, ATL2, POLD2, PTGS2, TP53BP2, CORO1C, HAUS4, BUB3, FERRY3, ANGPTL1, PRIMPOL, NASP, SIK1, FKBP4, IFT80, RAB8A, FABP3, CEP70, C1orf35, ZNHIT3, TUBA1B, ANAPC10, PKP4, CCNE2, GPX1, SLC27A3, LMNB2, CHD1L, AACS, DKKL1, SFMBT1, FNBP1L, QARS1, PRC1, CEP97, PPP2R2B, SMTN, MPC1, PHF5A, PARP1, TPM2, LYRM4, NUP98, REXO5, MAP3K20, PIEZO1, NRGN, TROAP, RAB13, SLF1, DCTPP1, VEGFB, CDK1, GRP, FGF7, NUP37, ACTR10, JPT1, SPAG5, GALK1, TBC1D1, PTTG2, AHCTF1, CHORDC1, NRK, ADI1, DLGAP5, MTHFD1, POLD4, TSLIG1, VARS1, ODF2, H2BC4, FKBP11, ADIRF, TUBA4B, EXOSC8, PLK1, FAM177A1, STIL, QSER1, SNIP1, HDGFL2, SMC2, ATP2B4, ZWINT, H3C2, TBCCD1, MELK, MEIOB, IGFBP6, DDX39A, TMEM170A, ZNF567, ANKRD62, COPZ2, NUP107, PKMYT1, LTBP3, SYNE2, NDUFA5, CNIH4, CDK2, APRT, PHF10, FANCD2, PARPBP, SHCBP1, MASTL, MAGT1, RMI2, CLSPN, SFRP2, CMSS1, CDH6, PIGB, ASRGL1, HMGN2, AAAS, ROCK1, HAT1, PRADC1, H1-3, TMPO, CRABP1, TRAPPC6A, LMNA, HNRNPLL, TCEA2, BIRC5, ANAPC2, CEP78, KIF27, RNASEH2B, CHAF1A, TNXB, CISD3, PPME1, ZGRF1, SERPINF1, CEP83, PSMB10, CSE1L, MPHOSPH6, MNS1, RHOD, CDC6, NAA35, SSX2IP, POC5, PDLIM1, ANLN, YPEL3, GUCY2C, TAF1L, CIP2A, SRRT, ANAPC1, SPC24, FKBP2, H2AC12, PPRC1, DDX20, GRTP1, ANKRD54, METTL17, UBN1, CIZ1, H3C10, INCENP, GSN, MCUR1, BTBD10, TSEN34, IGFBP3, PBK, CAPG, RNF168, NES, CYB5A, PTGR1, CTNNAL1, IGF1, PLS3, BANF1, TMEM50A, TOR1AIP1, PEBP1, UBL4A, PHIP, CSPP1, SRI, NUF2, CA11, DCPS, BRD8, VKORC1, ISYNA1, NAV2, CD9, AGGF1, SSC5D, H2AZ1, PRIM2, TES, TUBGCP5, PCLAF, KIF4A, BCS1L
Column: mmc6.xlsx-Table_S5-Unnamed_22

Paper: PMC12475866 (part 2 of 6)
